Source: Rummagene, which extracts columns of genes from supplementary tables. Genes are given as human symbols even where the study used another organism, and not in the table's order.

Genes (6): GABRA2 NPHP4 NPS PTPRB RFK VPS13C
Column: genes-15-01611.nxml-Table_3-Gene

Genes (6): ADRB1 FSTL5 MBTD1 PDE1A PXDN RASGRF2
Column: genes-15-01611.nxml-Table_4-Gene

Paper: PMC11675989
